Paper: PMC4661123
Gene lists read by software from the paper's tables and supplementary files (Rummagene). Names were converted to human gene symbols, whatever the organism studied; row order is not kept.

Column: v1.xml-Table_2-Genes; v1.xml-Table_4-Genes
Genes (46): ABCC9, ACTA2, AGTR1, AGTR2, ATP2A3, BMP4, CACNA1C, CACNA1G, CACNB2, CNN1, ECE1, EDNRA, EDNRB, EPAS1, FN1, IGF1, ILK, JAG1, KCNA2, KCNA5, KCNB1, KCNJ8, KCNS3, MAPK1, MYH11, MYLK, MYOCD, NOS3, PDE1B, PDE3B, PDE4D, PDE5A, PDGFB, PTGER4, PTGIS, PTGS1, PTGS2, PTPN11, RHOB, ROCK1, SLCO2A1, SMARCA4, TFAP2B, TGFB1, TPM1, TRAF1

Column: v1.xml-Table_2-Aliases; v1.xml-Table_4-Aliases
Genes (26): ACTA2, AGTR1, BMP4, CACNA1C, CACNA1G, ECE1, FN1, IGF1, ILK, JAG1, KCNB1, MAPK1, MT-CO1, MT-CO2, MYLK, NOS3, PDE1B, PDE3B, PDE4D, PDE5A, PTGER4, PTGIS, PTPN11, ROCK1, SMARCA4, TRAF1
